Source: Rummagene, which extracts columns of genes from supplementary tables. Genes are given as human symbols even where the study used another organism, and not in the table's order.

Genes (5): LPAR1, LPAR2, LPAR3, LPAR4, LPAR5
Column: 12885_2017_3218_MOESM1_ESM.docx-0-Unnamed_0
Caption: from the cells using the RNeasy kit (QIAGEN, Hilden, Germany). Cells were seeded on **1**  Primers used for the quantitative RT-PCR. Total 6 pairs of primers for LPA receptors (LPA1, LPA2, LPA3, LPA4, LPA 5, and LPA6) were used for this study, based on the information reported previously (27). (DOCX 14 kb)

Paper: PMC5374612
